Paper: PMC6878956
Gene lists read by software from the paper's tables and supplementary files (Rummagene). Names were converted to human gene symbols, whatever the organism studied; row order is not kept.

Column: msz182_supplementary_data.docx-0-ABE_vs_CDF_1
Caption: using PHYLIP. These steps are combined in a single wrapper script written in bash (**supplementary fig. S1**)  Click here for additional data file
Genes (12): CPAP, GJB2, FGB, GJB6, PRKCD, SUCLG2, LPL, LMOD3, GPC3, BRCA2, FREM2, FPR1

Column: msz182_supplementary_data.docx-0-ABE_vs_R_1
Caption: using PHYLIP. These steps are combined in a single wrapper script written in bash (**supplementary fig. S1**)  Click here for additional data file
Genes (12): WRN, VWF, CACNA1C, HCFC1, COQ8B, ABCB7, NDUFA10, PHYH, AGXT, NSDHL, POLD1, CPAP

Column: msz182_supplementary_data.docx-0-CDF_vs_R_1
Caption: using PHYLIP. These steps are combined in a single wrapper script written in bash (**supplementary fig. S1**)  Click here for additional data file
Genes (11): FBN1, SCN5A, HYAL1, ABHD5, EIF2S3, HERC2, OPHN1, UBA1, SLC12A6, MEGF8, BRCA2

Column: msz182_supplementary_data.docx-1-ABE_vs_CDF_1
Caption: using PHYLIP. These steps are combined in a single wrapper script written in bash (**supplementary fig. S1**)  Click here for additional data file
Genes (11): SACS, DNAH12, CTDP1, ATP7A, IRF7, WDR45, FRMD7, ZNF816, NLRP12, ATP8A2, ITIH3

Column: msz182_supplementary_data.docx-1-ABE_vs_R_1
Caption: using PHYLIP. These steps are combined in a single wrapper script written in bash (**supplementary fig. S1**)  Click here for additional data file
Genes (14): XIAP, TBC1D4, PRPF31, FREM2, FLNB, TBX22, ABCC6, PIP4K2A, ATP8A2, KRAS, SACS, ZNF816, SLC6A20, SLC6A4

Column: msz182_supplementary_data.docx-1-CDF_vs_R_1
Caption: using PHYLIP. These steps are combined in a single wrapper script written in bash (**supplementary fig. S1**)  Click here for additional data file
Genes (9): ADH4, IL7R, MLC1, WNK1, TIMMDC1, SPG11, TRIOBP, KRAS, CACNA1D
